Paper: PMC12444076
Source: Rummagene, which extracts columns of genes from supplementary tables. Genes are given as human symbols even where the study used another organism, and not in the table's order.

Column: DataSheet1.docx-5-Compound; DataSheet1.docx-6-Marker
Genes (5): TMEM163, MGAT3, CD4, CTXN1, ALDH1A3
